Paper: PMC6732990
Source: Rummagene, which extracts columns of genes from supplementary tables. Genes are given as human symbols even where the study used another organism, and not in the table's order.

Column: ol-18-04-4030.nxml--Gene_symbol
Caption: datasets. The top 20 upregulated and downregulated genes are presented in Tables II and **III**  The top 20 most significantly downregulated probes identified from merged three datasets by RankProd in high grade-EOCsZDHHC11BZDHHC11PRSS33SCINCOBLATP6V1C2PPP1R3BHS6ST2SEC62PROM2SIGLEC11MOGAT1PDZK1IP1FOXC1CDC20BRASEFNT5EASPHD1C12orf66
Genes (19): ASPHD1, ATP6V1C2, CDC20B, COBL, FOXC1, HS6ST2, KICS2, MOGAT1, NT5E, PDZK1IP1, PPP1R3B, PROM2, PRSS33, RASEF, SCIN, SEC62, SIGLEC11, ZDHHC11, ZDHHC11B
